Paper: PMC11470136
Source: Rummagene, which extracts columns of genes from supplementary tables. Genes are given as human symbols even where the study used another organism, and not in the table's order.

Column: 41420_2024_Article_2201.nxml-Table_1-Gene
Genes (5): GAPDH, CXCL1, SIRT1, TCEAL1, CXCL8
